Paper: PMC5031502
Gene lists read by software from the paper's tables and supplementary files (Rummagene). Names were converted to human gene symbols, whatever the organism studied; row order is not kept.

Column: NIHMS758718-supplement-5.xlsx-iReport_export-Unnamed_0
Caption: analysis was performed and differentially expressed genes were identified for each treatment group. Approximately 11**3**
Genes (74): ADARB1, ADM, AFAP1L2, AHNAK, ALDH1A1, ALPK2, ATAD2, ATP1A1, BCL6, BIRC3, BNIP3, BTG2, CAV2, CD52, CDKN1C, CHN2, DDIT4, DEPTOR, EMP1, ESYT2, F3, FGFBP1, FHL2, FKBP5, GDF15, HELZ2, IGFBP5, ITPKA, KLF9, KRT80, LIPG, MAMDC2, MAP1LC3C, MT1A, MT1G, MT1X, MT2A, MYBPH, NDRG1, NDRG4, NFKBIA, NIBAN2, NT5DC3, OGFRL1, P3H2, P4HA2, PDK4, PDZK1, PLK2, POU5F1B, PPP1R1B, PPP2CB, RAMP1, RASD1, RBP2, RHOU, S100A10, SCNN1A, SFN, SGK1, SGPP2, SLC16A3, SLCO4A1, SPINK13, TACC2, TDRD9, TEDDM1, TIPARP, TNFRSF12A, TSC22D3, TUBA3E, VCAN, VCF1, ZFP36

Column: NIHMS758718-supplement-4.xlsx-iReport_export-Unnamed_0
Genes (72): ACKR3, ADGRG6, AKT1, ALDH1A3, ALDOA, ANXA4, ASAP2, ATP1B1, B2M, BNIP3, BTG3, CDKN2C, CLEC2D, CNN2, COMMD2, COX8A, CRABP2, DCBLD2, DEPTOR, DHRS3, DSP, EAPP, EDN2, EMP1, ERO1A, FXYD2, GDF11, GRAMD2B, GTF2IRD2B, HMOX1, ID2, ITM2C, JAZF1, KCNK12, KLHL24, MCRIP2, MICB, MMP7, MT1A, MT1F, MT2A, NME4, NRG4, NUAK1, OSGIN1, PARP10, PBK, PMM2, PPP1R1B, PRMT6, PRRG2, RAB38, RIPOR3, RPL23A, RPS29, SLC49A4, SLC71A2, SLPI, STC1, SYNE2, TFRC, TLE4, TNFRSF14, TNFRSF21, TRIP13, TSPAN1, TSPAN7, TUBA4A, TXNIP, VCAN, VHL, WDR19

Column: NIHMS758718-supplement-6.xlsx-siAkt_R5020_vs_siCtrl_VC-Unnamed_0
Caption: identified in the R5020 dataset and 315 proteins in the MK+R5020 dataset (Figure 3A, **Supplementary Table 4**)
Genes (197): ACLY, ACSL1, ADAMTS8, ADARB1, AHNAK, AKT1, ALCAM, ALDH1A1, ALPK2, AMOT, ANKRD1, ANKRD33, APCDD1, ARHGEF6, ARMC12, ATAD2, ATP1A1, BAIAP2L2, BCL6, BEX3, BHLHE40, BIRC3, BMP5, BTG1, BTG2, BTG3, C1QL1, C1QTNF1, C3orf70, CA12, CAV2, CCDC6, CCN1, CCN2, CD24, CD52, CD99, CDH16, CDKN1C, CDKN2C, CEBPD, CHN2, CLIC3, CLIC4, CNKSR3, CNN2, COL4A3, COL6A2, COMMD2, COX8A, CPD, CRABP2, CST1, CST2, CTSD, CTSV, CX3CL1, CYSTM1, DAPL1, DHRS3, EDN2, EFNB2, ERBB2, ESYT1, ESYT2, ETV5, EZR, F3, FAIM, FAM162B, FGFBP1, FHL2, FKBP5, FLNC, GAS6, GCNT3, GDF11, GDF15, H2AJ, HELZ2, HKDC1, HSPE1, ID1, IER5L, IFITM1, IFITM3, IGFBP5, IL1R1, IRS2, ITM2C, ITPRIP, JAG1, JAZF1, KCNG1, KCNK12, KCNMA1, KCTD3, KLF9, KLHL35, KRT80, LIPG, LRRC17, MAMDC2, MANBA, MAP1LC3C, MAP3K20, MEOX1, MEST, MFSD6, MICB, MKLN1, MT1A, MT1F, MT1G, MT1H, MT1X, MT2A, MUC1, MYBPH, NAAA, NBN, NDRG1, NDRG4, NDUFB2, NFKBIA, NIBAN2, NME4, NPTX1, NRCAM, NRG4, NT5DC3, NUAK1, OGFRL1, OSGIN1, P3H2, PACSIN1, PALLD, PAQR8, PARP10, PDK4, PDLIM1, PDZK1, PHLDA1, PITX1, PLK2, PMM2, POU5F1B, PPP1CB, PPP1R1B, PPP2CB, PRMT6, PRSS23, PWWP3B, RAB38, RAI14, RAMP1, RASD1, RBP2, RHOU, RIT1, S100A10, SCNN1A, SDF4, SFN, SGK1, SGPP2, SHISA2, SLC3A1, SLC49A4, SLC6A3, SLCO4A1, SLPI, SPINK13, STAC2, STMN3, STRADB, TACC2, TAGLN, TDRD9, TEDDM1, TFRC, TIPARP, TMT1A, TNNC1, TP53I3, TRIL, TRIP13, TSC22D1, TSC22D3, TUBA3E, TUBA4A, TXNRD1, UGDH, VCF1, YWHAE, ZCCHC12, ZFP36
